Source: Rummagene, which extracts columns of genes from supplementary tables. Genes are given as human symbols even where the study used another organism, and not in the table's order.

Genes (254): ABCA4, ABLIM1, ABLIM2, ACAD10, ACSF2, ADAMTS17, AGAP1, AJAP1, AKNA, ANGPT2, ANK3, APAF1, APLP1, ARHGAP21, ARHGAP26, ARHGAP28, ARHGEF10L, ARK2C, ATG7, ATP1A1, ATP2B1, AUH, AXIN2, BDH1, BICC1, BRD3, BRF2, C1QL2, CACNA1E, CACNA2D2, CACNA2D4, CACNB3, CAMTA1, CASKIN2, CCDC182, CDC42BPB, CDH13, CDH22, CDH23, CDH26, CDH4, CDV3, CEP41, CIT, COL23A1, COL5A1, CPNE4, CRNKL1, CRTAC1, CRTC1, CSK, CTDSPL, CUEDC1, CUX2, CYP46A1, DHX35, DIRAS2, DLC1, DLGAP2, DNAJC11, DNM2, DOCK9, DST, DYRK1A, ECE1, EFNA5, EPB41L3, EPB41L4B, EPHB1, ETFA, EXTL1, EYA2, EZR, FAM222A, FAM241B, FARP1, FAT3, FGF1, FGFR2, FLT1, FNBP1, FOXN3, FSTL4, GABBR2, GBE1, GFUS, GJA1, GLI2, GNAL, GNAS, GNAZ, GOLM1, GPC4, GRIK4, HACL1, HIF1AN, HIVEP3, HUWE1, IGF1R, IQCJ-SCHIP1, IRF8, ITGA6, ITPR1, ITSN1, KALRN, KANK1, KCND3, KCNN3, LASP1, LDLRAP1, LETMD1, LIMA1, LIMCH1, LIN52, LINGO1, LRPPRC, LTBP1, LTF, MAMLD1, MAP2K3, MAP3K5, MAP7, MBD2, MDGA1, MIS18A, MSI2, MTUS1, MTUS2, MYO10, MYO18B, NADK2, NAT9, NAV2, NAV3, NCOR2, NEDD4L, NEURL1B, NMNAT2, NPHP4, NRXN2, NTM, OTUB1, P2RX7, PACSIN2, PARK7, PAX6, PDCD5, PDE4D, PDK4, PGBD5, PIAS4, PLEKHA6, PLEKHA7, PLEKHM2, PLXNA4, PLXNB1, POLD1, PRCD, PRDM16, PREX1, PRKAR1B, PRKCE, PRKN, PRUNE2, PTPRM, PXN, RAB22A, RAB31, RALGDS, RAP1GAP, RAPGEF4, RASL11A, RBFOX3, RBM10, RBX1, RCAN2, RERE, RFX4, RGS3, RHOBTB1, RNF220, RORA, RPH3A, RUSC2, SCHIP1, SCN8A, SDK2, SEC61B, SEMA4D, SEMA5B, SEPTIN9, SFMBT2, SIM2, SIPA1L3, SLC12A8, SLC1A3, SLC25A13, SLC44A3, SLC6A12, SLIT3, SMG6, SMOC2, SMS, SMYD3, SNX29, SOX13, SOX6, SPEN, SPOCK1, SPSB1, SRGAP1, SRGN, SRP9, SRRM4, SSBP3, STK39, STOX2, STXBP3, SYNE2, SYNJ2, SYNRG, TAFA5, TBC1D5, TENM2, TF, TIAM1, TIMM17B, TLN2, TM9SF3, TMEM44, TNRC18, TNS1, TOX2, TRAK1, TRIM25, TRIM32, TRIO, TSC22D1, TSPAN5, TTC7A, TTC7B, TULP3, TWIST2, UST, WASF3, WWC1, ZBTB16, ZBTB40, ZCCHC24, ZFHX3, ZFP36L2, ZNF521, ZNF688, ZRSR2
Column: 41467_2021_23993_MOESM11_ESM.xlsx-Overlapping_human_genes-human_geneid
Caption: cortex tissue. Dataset 1 contained genes with DNA methylation changes associated with Alzheimer’s disease pathology3**8**  Supplementary Data 8

Genes (253): ABCA4, ABLIM1, ABLIM2, ACAD10, ACSF2, ADAMTS17, AGAP1, AJAP1, AKNA, ANGPT2, ANK3, APAF1, APLP1, ARHGAP21, ARHGAP26, ARHGAP28, ARHGEF10L, ARK2C, ATG7, ATP1A1, ATP2B1, AUH, AXIN2, BDH1, BICC1, BRD3, BRF2, C1QL2, CACNA1E, CACNA2D2, CACNA2D4, CACNB3, CAMTA1, CASKIN2, CCDC182, CDC42BPB, CDH13, CDH22, CDH23, CDH26, CDH4, CDV3, CEP41, CIT, COL23A1, COL5A1, CPNE4, CRNKL1, CRTAC1, CRTC1, CSK, CTDSPL, CUEDC1, CUX2, CYP46A1, DHX35, DIRAS2, DLC1, DLGAP2, DNAJC11, DNM2, DOCK9, DST, DYRK1A, ECE1, EFNA5, EPB41L3, EPB41L4B, EPHB1, ETFA, EXTL1, EYA2, EZR, FAM222A, FAM241B, FARP1, FAT3, FGF1, FGFR2, FLT1, FNBP1, FOXN3, FSTL4, GABBR2, GBE1, GFUS, GJA1, GLI2, GNAL, GNAS, GNAZ, GOLM1, GPC4, GRIK4, HACL1, HIF1AN, HIVEP3, HUWE1, IGF1R, IQCJ-SCHIP1, IRF8, ITGA6, ITPR1, ITSN1, KALRN, KANK1, KCND3, KCNN3, LASP1, LDLRAP1, LETMD1, LIMA1, LIMCH1, LIN52, LINGO1, LRPPRC, LTBP1, LTF, MAMLD1, MAP2K3, MAP3K5, MAP7, MBD2, MDGA1, MIS18A, MSI2, MTUS1, MTUS2, MYO10, MYO18B, NADK2, NAT9, NAV2, NAV3, NCOR2, NEDD4L, NEURL1B, NMNAT2, NPHP4, NRXN2, NTM, OTUB1, P2RX7, PACSIN2, PARK7, PAX6, PDCD5, PDE4D, PDK4, PGBD5, PIAS4, PLEKHA6, PLEKHA7, PLEKHM2, PLXNA4, PLXNB1, POLD1, PRCD, PRDM16, PREX1, PRKAR1B, PRKCE, PRKN, PRUNE2, PTPRM, PXN, RAB22A, RAB31, RALGDS, RAP1GAP, RAPGEF4, RASL11A, RBFOX3, RBM10, RBX1, RCAN2, RERE, RFX4, RGS3, RHOBTB1, RNF220, RORA, RPH3A, RUSC2, SCHIP1, SCN8A, SDK2, SEC61B, SEMA4D, SEMA5B, SFMBT2, SIM2, SIPA1L3, SLC12A8, SLC1A3, SLC25A13, SLC44A3, SLC6A12, SLIT3, SMG6, SMOC2, SMS, SMYD3, SNX29, SOX13, SOX6, SPEN, SPOCK1, SPSB1, SRGAP1, SRGN, SRP9, SRRM4, SSBP3, STK39, STOX2, STXBP3, SYNE2, SYNJ2, SYNRG, TAFA5, TBC1D5, TENM2, TF, TIAM1, TIMM17B, TLN2, TM9SF3, TMEM44, TNRC18, TNS1, TOX2, TRAK1, TRIM25, TRIM32, TRIO, TSC22D1, TSPAN5, TTC7A, TTC7B, TULP3, TWIST2, UST, WASF3, WWC1, ZBTB16, ZBTB40, ZCCHC24, ZFHX3, ZFP36L2, ZNF521, ZNF688, ZRSR2
Column: 41467_2021_23993_MOESM11_ESM.xlsx-Overlapping_human_genes-human_genesymbol
Caption: cortex tissue. Dataset 1 contained genes with DNA methylation changes associated with Alzheimer’s disease pathology3**8**  Supplementary Data 8

Paper: PMC8222384
